Paper: PMC12674363
Source: Rummagene, which extracts columns of genes from supplementary tables. Genes are given as human symbols even where the study used another organism, and not in the table's order.

Column: LABT_A_2496641_SM7653.xlsx-Sheet1-Supplementary_Table_1_Primer
Genes (5): ACAN, BMF, COL11A2, DOK2, G0S2
